Paper: PMC11969324
Gene lists read by software from the paper's tables and supplementary files (Rummagene). Names were converted to human gene symbols, whatever the organism studied; row order is not kept.

Column: ALL-80-965-s003.xls-Sheet1-Unnamed_0
Genes (157): DLD, EIF4A1, IRF5, CCL17, NDUFV1, C1QBP, CTPS1, DDX21, WDR18, DDX56, ACTG1, NR4A3, CCDC167, EEF1B2, NOP58, CALM3, SEMA7A, AHCY, VDAC1, RPL12, SSTR2, ATF5, RPS2, SLC25A3, BLTP2, RPL37A, EBI3, ITIH1, EIF5A, RRS1, HSP90AB1, PINX1, RPSA, MRPS25, PPP1R14B, RAN, FSCN1, CHDH, ANKRD33B, MYG1, BCL2A1, TRAF1, SNRPD1, TIMM13, HOMER2, HERC1, CHRAC1, HSD17B10, PPA1, SLC2A6, RSL1D1, EIPR1, BATF3, RPS17, CCR7, NME1, ACTB, EXOC3, MRPS35, CALR, SASH3, LTA, TNFAIP3, RPL7A, TXN, PTGIR, ITPA, WDR43, SFT2D1, IL21R, CHORDC1, KPNB1, NME2, GJB2, MRPL4, HMGA1, CCL22, ADTRP, RRP7A, ITFG1, LTV1, RPL4, PFN1, IL17RB, BAZ1A, EEF1A1, PAICS, LDHB, RPLP0, XBP1, TSPAN33, M6PR, RGS10, GRHPR, CEP135, LCP1, IGSF3, RPL14, IMPDH2, LIAS, PKM, MREG, VRK2, CENPV, BID, CCT3, JAML, HUWE1, SNRPE, STAG3, STK38L, EMG1, EHD4, MAT2A, TNF, RPL7, SRGN, NHP2, HSPD1, CCDC28B, GNG11, CHD4, GPATCH4, TFPI2, FUOM, WDR91, NOP14, RPL3, DKC1, GATD1, EBNA1BP2, DUSP4, MRPL14, FABP5, CD58, G6PC3, COMMD1, NOPCHAP1, RPS6, PARK7, NAA10, DYNC1H1, NDUFAF8, METTL26, CCT5, EIF4G1, CFLAR, EIF3B, NOP56, AK6, MMD, MTMR4, RPS24, FCER2, PPP1R35, GTPBP4, ZMAT3

Column: ALL-80-965-s002.xls-Sheet1-Unnamed_0
Genes (5): EVI2B, KLF2, TPT1, FTL, FTH1
